Paper: PMC5612186
Gene lists read by software from the paper's tables and supplementary files (Rummagene). Names were converted to human gene symbols, whatever the organism studied; row order is not kept.

Column: yjbm_90_3_433.nxml--Genes
Genes (20): TCAP ACTN2 TPM1 VCL MYBPC3 TNNT2 NEXN MYOM1 MYL3 MYOZ2 CSRP3 MYL2 PLN JPH2 TTN PRKAG2 TNNI3 CALR3 MYH7 ACTC1
